Paper: PMC7850418
Source: Rummagene, which extracts columns of genes from supplementary tables. Genes are given as human symbols even where the study used another organism, and not in the table's order.

Column: TEMI_A_1872351_SM1218.xlsx-Sheet1-Probe_Name
Caption: TEMI20201518_SupplementaryTable1_201209.xlsx  Click here for additional data file
Genes (67): PCGF5, CD83, MDC1, CCL20, C3, TBP, STAT2, POLR2A, PLAAT4, TAP2, SRC, IL6, NFKBIA, SOCS3, POU2F2, HLA-DRA, MERTK, IL18, IL1A, SOCS1, TNFAIP3, PTX3, IDO1, PDCD10, IL1B, CXCL9, IL2, MX1, JAK2, CCNB1IP1, OAS2, IFITM1, CD74, DYRK2, ADGRE3, NFKB1, TDRD9, IFI27, IRF3, FAM89A, CDKN1A, EIF2AK4, TNFSF10, HLA-DPB1, OAS1, AHNAK, IRAK2, BPGM, HLA-DMB, NFKBIZ, NFKB2, GADD45A, ARL14EP, CD44, TNFSF13B, PTGS2, IFI44L, IFI35, HLA-DPA1, IL18R1, TNF, RELB, CCL4, BST2, IRF7, TGFB1, ZBP1
